Paper: PMC5668949
Source: Rummagene, which extracts columns of genes from supplementary tables. Genes are given as human symbols even where the study used another organism, and not in the table's order.

Column: supp_gr.220673.117_Supplemental_Table_S1.xlsx-Sheet1-Unnamed_4
Caption: Supplemental Material
Genes (5): POLR2A, YY1, GATA2, EP300, CTCF
